Paper: PMC2684142
Gene lists read by software from the paper's tables and supplementary files (Rummagene). Names were converted to human gene symbols, whatever the organism studied; row order is not kept.

Column: ebo-03-357-s3.xls-Sheet1-Unnamed_2
Genes (14): ADRB1 BRS3 CMKLR2 CNR1 CXCR4 DRD4 GPR87 GPR88 HRH2 LGR5 NPBWR1 OPRM1 P2RY10 SSR4

Column: ebo-03-357-s3.xls-Sheet1-Unnamed_4
Genes (23): AGTR1 C5AR1 C5AR2 CCR3 CCR4 CHI3L1 CXCR3 CXCR5 DRD4 FFAR3 GALT GHSR GPR183 GPR35 HRH1 LPAR6 NAT8 OPRD1 OPRK1 OPRM1 OXGR1 P2RY4 SSR2

Column: ebo-03-357-s3.xls-Sheet1-Unnamed_5
Genes (27): AGTR1 CCR1 CCR3 CCR4 CCR5 CHI3L1 CXCR2 CXCR3 CXCR6 DRD1 DRD3 DRD5 GALT GPR35 GPR45 GPR88 KISS1R NMUR2 NPBWR1 P2RY12 P2RY4 RGR RXFP3 S1PR3 S1PR5 SSR1 SUCNR1

Column: ebo-03-357-s3.xls-Sheet1-Unnamed_18
Genes (19): ADAM7 APLNR C3AR1 C5AR2 CCR3 CNR1 CXCR2 CXCR3 DRD5 FSHR GALT GHSR GPR78 KISS1R NAT8 NPBWR2 P2RY13 P2RY6 SSR4

Column: ebo-03-357-s3.xls-Sheet1-Unnamed_21
Genes (16): ADRB2 APLNR BRS3 CCKBR CCR3 CD151 CHI3L1 CXCR2 CXCR3 DRD3 EDNRB GPR34 HCRTR1 NPBWR1 P2RY12 SSR1
